Gene lists read by software from the paper's tables and supplementary files (Rummagene). Names were converted to human gene symbols, whatever the organism studied; row order is not kept.

Genes (78): GPR33, OLFM4, LNPEP, USP15, NACA2, MARK2, YWHAB, CSNK1A1L, RUNX1T1, SERPINA3, C5, DPP7, KMT2C, OASL, CDH7, OMA1, ZNF181, NCAPD3, IL1RAPL1, SAE1, SMPD4, OR5M9, SCG5, TMEM63C, FAM222B, EIF5A2, BTNL8, SPANXN4, HCFC1, NUDT13, P3H1, MRPL44, EGFL7, PSMC5, L1TD1, GBF1, FEZ1, KDM4B, CLASP1, IGFLR1, TNRC6A, CHGB, RNF123, REG3A, FKBP14, ATP6V0D1, SMTN, COPS8, MANF, SCPEP1, TBL2, CATSPER2, MAPK1IP1L, TRPV2, APPL1, NUMA1, TOM1, DNAH14, ZC3H15, AKAP9, HSD17B10, GRK6, EVI2A, PFDN4, RDX, PLSCR1, CACNA1D, DCPS, FNTA, SUCLG1, ANKRD17, SLC12A4, PNLIP, GTF2H4, GSDMD, SCGN, CPE, GSPT1
Column: 41598_2018_28019_MOESM5_ESM.xls-M23_Zr15nmDown_only-Gene_names
Caption: gelatin. The results can be seen in the supplementary material (Tables S1, S2, S3, **S4**)  Table S4

Genes (95): THBS2, GREM1, SERPINA3, PDLIM2, PDIA6, EWSR1, DSTN, DYNLL1, AKR1C3, SMCO3, GPI, ARPC1B, CHGA, FLNC, MAP1B, CTSD, IGFBP3, CD44, PPME1, MYH9, FAU, RPS3, ZYX, RPL18, HDLBP, PRDX4, ALDH9A1, CYCS, CPE, YWHAB, ATP1B2, LGALS3BP, ZC3H15, H4C1, HSPA5, ASAH1, OLFM4, VNN1, PMM2, ARF4, NSFL1C, FKBP4, PACS1, GCG, LCN2, ILF3, SERPINA1, DPP7, EVI2A, COL1A2, UCHL1, TNS1, CSRP2, PSMD6, MPST, MYLK, KRT18, GSPT1, PAFAH1B1, REG3A, PSMC5, HNRNPUL1, CHGB, SPINK1, TUBA1C, COPS8, SAE1, HNRNPM, TUBB3, GORASP2, PPP1R13L, CCN1, CLU, MYH10, TRIM2, SOD2, CNOT12, SCGN, VIM, CCN2, TUBA4A, ANXA4, DYNLL2, HNRNPA2B1, FNTA, AQR, EIF3E, TXNDC17, TFPI2, ARPC2, EPRS1, TPI1, GC, CFB, TTR
Column: 41598_2018_Article_28019.nxml--Gene_names
Caption: 49, 64 and 65 proteins exclusively expressed in gelatin, ns-ZrOx and flat-ZrO2, respectively, and **1**  Proteins differentially expressed in ns-ZrOx, gelatin and flat-ZrO2HDLBPCOL1A2PDLIM2CYR61HNRNPMHNRNPUL1AKR1C3GPISOD2C12orf69IGFBP3EWSR1FNTACFBCYCSGCSPINK1ASAH1TNS1COPS8RAB1B;RAB1CFAUSEC 23 ACSRP2RPL18CD44GSPT1PMM2ATP1B2EVI2ASAE1ARPC1BARPC2AQRGREM1SCGNVNN1SERPINA1SERPINA3GCGTTRCHGBKRT18CTSDEPRSVIMANXA4UCHL1CHGACLUHSPA5CPEARF4HNRNPA2B1RPS3MPSTCTGFYWHABTHBS2MYH9MYH10PAFAH1B1MAP1BTFPI2ALDH9A1TPI1EIF3EDSTNPSMC5HIST1H4ADYNLL1TUBA4ALCN2FKBP4REG3ALGALS3BPILF3PRDX4TUBB3FLNCPSMD6PDIA6MYLKZYXOLFM4PACS1ZC3H15PPP1R13LDYNLL2TUBA1CTXNDC17TRIM2TNKS1BP1GORASP2DPP7NSFL1CPPME1

Genes (80): RPS3, C5orf34, TNS1, PSAPL1, PAPPA2, SRA1, PWP1, DST, GORASP2, LZTR1, EIF4B, HDLBP, GABRR3, DHX38, LRIT2, PMM2, NHP2, SF1, FXR1, KANK2, LCT, TRIM2, RBPMS, HNRNPA2B1, CBX1, SEC23B, FKBP15, GPI, PAFAH1B1, ARPC1B, DNAH14, BABAM1, CSRP2, BFSP2, SDAD1, SF3B5, MYLK, LRRC69, H3C1, FNBP1L, RPL29, EGLN1, PDIA3, SHMT2, RBM39, TMEM37, PSMD6, APOE, KRT18, ZFHX4, NUP93, DYNLL1, LAGE3, NAIF1, SYNE1, BLTP3B, HMGB2, ARPC2, VIM, POMT2, SLC44A1, ALYREF, STK39, SDS, HNRNPM, FKBP4, ADAMTS20, KLC4, GUK1, EPPK1, SPEN, ILF3, VPS26B, NSFL1C, MALRD1, MCOLN3, RANBP3, PDLIM2, PYGM, MTMR8
Column: 41598_2018_28019_MOESM4_ESM.xls-M23_Zr15nmUP_only-Gene_names
Caption: vs gelatin. The results can be seen in the supplementary material (Tables S1, S2, **S3**)  Table S3

Genes (69): PFDN4, EIF5A2, SPANXN4, NCAPD3, RDX, IGFLR1, OASL, ATP6V0D1, OMA1, TNRC6A, DNAH14, IL1RAPL1, FAM222B, GBF1, TBL2, NUDT13, CACNA1D, MARK2, NUMA1, BTNL8, GSPT1, USP15, CATSPER2, NACA2, HCFC1, SMPD4, CSNK1A1L, GTF2H4, APPL1, RNF123, TMEM63C, GPR33, RPL18, ZNF181, HSD17B10, SCG5, P3H1, ANKRD17, DCPS, GRK6, PNLIP, EGFL7, TOM1, OR5M9, MYH10, L1TD1, REG3A, SCPEP1, CLASP1, LNPEP, FKBP14, MAPK1IP1L, GREM1, AKAP9, SLC12A4, KDM4B, SMTN, TRPV2, RUNX1T1, C5, ARF4, SUCLG1, KMT2C, CDH7, FEZ1, GSDMD, PLSCR1, MRPL44, MANF
Column: 41598_2018_28019_MOESM6_ESM.xls-M19_ZrFlatUp_only-Gene_names
Caption: The results can be seen in the supplementary material (Tables S1, S2, S3, S4, **S5**)  Table S5

Genes (56): QRICH2, SERPINA1, GPR174, MADD, CCAR1, MAN2A1, KCNE2, TRPM7, EIF5B, PLBD1, TSPAN7, SCGN, PFKFB2, CKAP5, GC, DHX34, CLINT1, SHTN1, SESN1, TXLNA, LCN2, CLU, SMIM24, NEK9, SPMAP2L, OLFM4, FAM171A1, SERPINA3, FOXM1, COL1A2, BAIAP3, PIAS2, DTX2, RAB3B, FILIP1L, UBE2R2, PER3, SRRD, CTNND1, NELFE, CD96, TMX3, DPP7, CES4A, AKR1C3, TUBA4A, CFB, ASAP1, TICAM1, CST1, AP4E1, WDR44, EIF3J, FAM120A, AFAP1, MKKS
Column: 41598_2018_28019_MOESM3_ESM.xls-M15_Zr15nmDown_only-Gene_names
Caption: flat-ZrO2 vs gelatin. The results can be seen in the supplementary material (Tables S1, **S2**)  Table S2

Genes (63): BLTP3B, MCOLN3, NAIF1, SF3B5, MTMR8, FKBP15, BFSP2, SRA1, EPPK1, PAPPA2, ADAMTS20, RBPMS, EGLN1, RPL29, SDAD1, DST, POMT2, VPS26B, SF1, C5orf34, DHX38, LAGE3, SEC23B, PYGM, KLC4, FNBP1L, SHMT2, DNAH14, IGFBP3, SDS, LZTR1, SPEN, MALRD1, NHP2, SYNE1, PSAPL1, ZFHX4, LCT, CBX1, PWP1, BABAM1, KANK2, PDLIM2, HMGB2, GABRR3, PSMD6, PDIA3, GPI, LRRC69, GUK1, ZYX, FXR1, H3C1, TMEM37, EIF4B, RANBP3, STK39, ALYREF, RBM39, LRIT2, SLC44A1, NUP93, APOE
Column: 41598_2018_28019_MOESM2_ESM.xls-M15_Zr15nmUp_only-Gene_names
Caption: and flat-ZrO2 vs gelatin. The results can be seen in the supplementary material (Tables **S1**)  Table S1

Genes (53): VNN1, FAM120A, MADD, KCNE2, TICAM1, SRRD, CES4A, MKKS, AFAP1, CD96, PIAS2, RAB3B, AP4E1, HNRNPA2B1, PER3, ARPC2, TRPM7, AQR, ASAP1, TMX3, CCAR1, SCGN, BAIAP3, MAN2A1, TXLNA, CTSD, QRICH2, DHX34, HNRNPUL1, PFKFB2, CLINT1, CST1, EIF3J, SOD2, TSPAN7, NEK9, FOXM1, UBE2R2, CTNND1, SPMAP2L, SMIM24, WDR44, FAM171A1, GPR174, CKAP5, SHTN1, EIF5B, DTX2, NELFE, SESN1, PLBD1, TUBB3, FILIP1L
Column: 41598_2018_28019_MOESM7_ESM.xls-M19_ZrFlatDown_only-Gene_names
Caption: can be seen in the supplementary material (Tables S1, S2, S3, S4, S5 and **S6**)  Table S6

Paper: PMC6028636
